Gene lists read by software from the paper's tables and supplementary files (Rummagene). Names were converted to human gene symbols, whatever the organism studied; row order is not kept.

Genes (189): ABCC3, ACAT2, ACOT2, ADCY2, ADCY6, ADCY9, ADH1A, AGTR1, AKT1S1, AKT2, ALDH1B1, ALDH5A1, ALDH9A1, ALOX12, APOA4, APOB, ARSB, ATP6V0E1, ATP7A, BCAT2, BOK, CACNA1F, CALML4, CAMK2A, CAMK2D, CCL28, CFLAR, CHRNA6, CHST11, CHUK, CKAP4, CLCA1, CLTB, COL2A1, CPT1A, CXCL3, CYB5R2, CYP26B1, DHH, DLG1, DLL1, DNMT3A, DPM2, DRD4, EBP, EDN1, ELOVL1, ESR1, FCGR2B, FTCD, FUT4, FUT9, GABRA3, GADD45G, GADL1, GALNT14, GAS6, GJD2, GLA, GLB1, GLS2, GLYCTK, GNAI1, GNAO1, GNB5, GNG8, GPX7, GRHPR, GRIN2B, GSTO2, GTF2A2, GTF2H4, GUCA1A, GUCY1B1, GYG1, HDAC2, HMGCL, ICMT, ICOS, IFNA4, IFNA5, IFNA6, IGF1R, IL1R1, IRS1, ITGB2, ITGB8, JAK2, JUN, LARS1, LDLRAP1, LHCGR, LIMD1, LYN, MAPK1, MAPK11, ME2, MMP2, MPV17, MT-ND4, MTMR4, MYH8, NCF1, NCK1, NEIL1, NFKB1, NLRP3, NPR1, NPY, NT5C, NT5C1B, OGDH, OSMR, OTC, PABPC1L, PARP1, PARVB, PCK1, PDE3B, PDHA2, PDHB, PECR, PER2, PFKFB3, PFKM, PIGF, PIK3CA, PIK3CB, PIK3CD, PIK3R2, PLA2G10, PLA2G12A, PLA2G2C, PLA2G5, PLCB2, PLCB3, PNMT, POLD1, POLD4, POLR3K, PPP2CB, PPP2R1A, PPP2R2C, PPP3CA, PRKACA, PRKACB, PRKCA, PRKCG, PRODH2, PSMA8, PYCR3, RAB5A, RAF1, RALGDS, RFC1, RNASEH1, RPS6KA1, RPTOR, RRAS, SARDH, SCARB1, SCIN, SCN7A, SDC3, SEC61B, SELENOI, SETMAR, SFN, SKIC2, SLC1A7, SNAP25, SNRNP40, SOCS2, SOS1, SOS2, SPHK1, ST6GAL1, STX7, STXBP1, TBX3, TNF, TPMT, UBE2Q1, UQCR10, WAS, WNT2B, WNT5B, WNT9A, XYLT1
Column: supp_gr.240093.118_Supplemental_Table_S5.xlsx-C-Unnamed_21
Caption: Supplemental Material

Genes (178): ABCA12, ACSL3, ACTN4, ADCY4, ADCY6, ADCYAP1R1, AFDN, AGAP2, AGPAT3, AKR1B10, AKT2, AKT3, ALDH1A3, ALDH2, ALDH7A1, ALDH9A1, ALG9, AMT, ANPEP, ATP1A1, ATP6V1C2, ATXN3, B3GAT2, B4GALT3, BNIP1, BNIP3, C7, CACNA1B, CACNA1D, CALM1, CAMK2A, CASP3, CD8B, CDC25A, CHSY1, CLDN2, CLDN23, CLTC, COL27A1, COX8A, COXFA4L2, CP, CPB2, CPT1C, CREB3L1, CREBBP, CTSB, CTSE, CYP1A2, DLD, DLST, DNM2, EGLN3, EHHADH, EIF2AK3, EIF4A2, EXOSC7, FAAH, FBP1, FFAR1, FMO3, FPGS, FZD3, G6PC1, GABRB2, GAD2, GALNT12, GIT1, GLI3, GLYAT, GNAS, GTF2F1, GUCY1B1, HADHA, HCST, HEXB, HMGCLL1, HS2ST1, HSD17B2, IFNGR2, IL21R, IL2RB, INSR, IRS2, ITPR2, ITPR3, JAG1, KRAS, KYAT1, LBP, LPL, LYN, MAF, MAOA, MAP2K1, MAP2K7, MAP3K5, MAPK1, MAPKAPK2, MCCC1, ME3, MMP14, MMP9, MPG, NAGK, NFKBIA, NIT2, NR1D1, NRAS, NUS1, NVL, OPRK1, P2RY4, PDGFA, PFKL, PIGL, PIK3C3, PIK3CB, PIK3CD, PIK3R3, PIP4K2A, PLA2G10, PLA2G2A, PLA2G4F, PLCB1, PLCB4, PLD4, PLPP2, PLPP3, POLE3, POLR1E, PRKACA, PRKACB, PRKCA, PRKCB, PRKCZ, PRLR, PRPF40A, PSMB10, PSPH, PTCH1, PTK2B, PYGB, PYM1, RAB5B, RASGRP3, RFC4, RPA2, RRM2B, SAG, SCD5, SLC52A3, SLC9A1, SMAD3, SOCS1, SOCS3, SRPRB, STAT1, STAT3, STK11, TAB1, TAB3, TALDO1, TAS1R3, TECR, THBS1, TNFSF13B, TOPBP1, TRAF6, TRIM25, TRPM7, TSHR, UGT2A1, VASP, WNT10B, WNT5A, WNT6, WTIP
Column: supp_gr.240093.118_Supplemental_Table_S5.xlsx-C-Unnamed_22
Caption: Supplemental Material

Genes (181): ABAT, ABCA1, ABCB9, ABCG2, ACOT7, ACSL1, ACSM3, ADCY3, ADCY5, ADCY6, ADCY7, ADCY8, ADCY9, ADORA1, AGPAT5, AHR, AIM2, AKT1, ALDH1B1, ALDH2, ALDH7A1, ALDOB, ALG8, ANPEP, AOC2, AP2M1, APLNR, ATG5, ATP2A1, ATP6V1E2, B4GALT2, BAAT, BRAF, BRCC3, CACNA1B, CACNA1C, CACNG2, CALHM1, CALM1, CAMKMT, CARS1, CBLC, CBS, CD36, CD38, CD4, CDK6, CHEK2, CIITA, CMAS, CREB3L1, CSNK1D, CTSK, CYCS, DCC, DCT, DLD, DVL3, ECHS1, EFNA5, EP300, EPRS1, FAT4, FBXO2, FGF7, FGFR1, FGFR4, FKTN, FOXA2, FOXO3, FPGT, FXYD2, G6PC1, G6PC3, GABARAPL1, GALE, GALNT13, GBA1, GLDC, GM2A, GMPR2, GNA11, GNAI2, GNAO1, GNG11, GNGT1, GRM1, GRM5, HADH, HADHB, HAND1, HMGCR, HRAS, HS3ST3A1, HSD3B2, HSPA1L, HYAL1, IDH2, IFNA13, IKBKG, IL12RB2, IL13RA2, IL1B, IRAK2, ITGB8, ITPR3, KCNJ1, KLHL13, KRAS, LSM5, MAPK7, MAPK9, MBL2, MC2R, MDH1, MGST2, MGST3, MRPS11, MYL3, MYLK3, NDUFA3, NME6, NMRK1, NOX3, NXF2, PER1, PGM2, PIGG, PIK3CD, PIK3R2, PIP5K1B, PLA2G2E, PLA2G3, PLA2G4D, PLCB2, PLCB4, PLPP2, PNN, POFUT2, POLD2, POLE2, POLE4, POLR1D, PPP1CC, PRICKLE2, PRKAB1, PRKACB, PRKAG1, PRKCA, PRSS2, PSMC5, RAB2A, RAC1, RAF1, RAP1B, RBX1, RELA, RHOA, ROCK1, RPS6KB1, SDHC, SIPA1, SLC11A2, SLC19A3, SOD2, SRP9, SRSF2, STX8, SYNJ2, TAB1, TAF7, TCN1, TEC, TGFBR1, TNF, UPP1, UTP15, VCAM1, WNT5A, WNT5B, XCL1
Column: supp_gr.240093.118_Supplemental_Table_S5.xlsx-C-Unnamed_23
Caption: Supplemental Material

Genes (172): ABCC5, ABCD4, ACAA2, ACACB, ACAT1, ACOT7, ACSBG2, ACSS2, ACSS3, ADCY3, ADCY4, ADH4, AGRN, AGXT2, AK4, ALAD, ALDH3B1, AOC2, ATP1A1, ATP1A2, ATP1A3, ATP1B1, ATP1B4, ATP6V1C1, ATP6V1D, AXIN2, B4GALT2, BCAT2, BHMT2, BMP6, BRCA2, CACNA2D1, CALM1, CALM3, CAMK2G, CCL5, CDC14B, CDC20, CDS2, CIRSR, CLTA, COMT, COX6A2, CPS1, CREB1, CREB3L1, CREB3L3, CSNK1E, DDIT3, DIABLO, DLAT, DPM3, DYNC1I1, ERBB3, ERCC2, FABP2, FXYD2, GALK1, GALNT7, GCSH, GNAQ, GNAS, GNG3, GNG4, GNG5, GPX2, GRK1, HAL, HDAC3, HK1, HK2, HMGCLL1, HRH2, HS3ST2, HSPA8, ID1, IDI1, IFNA14, IFNA6, IFNGR1, IGF1, IL15RA, IL22RA2, IL6, INHBA, INPP5B, JAK3, KCNK5, KMT5B, L3HYPDH, LAP3, LARGE2, LSM2, LSM5, LTBR, MAOB, MAP2K1, MAP2K2, MAP3K8, MAPK10, MAPK13, MAPK3, MAPK4, MAVS, MET, MMACHC, MYL2, MYL9, NADK2, NARS1, NDUFA1, NDUFB4, NFKB1, NME1, NSFL1C, NTN1, NUP85, P2RX1, PAOX, PDE2A, PDGFD, PGR, PHKB, PIGH, PIGQ, PIK3CB, PIK3R1, PLA2G4E, PLA2G6, PLCB2, PLCG1, PLCZ1, PLPP1, PNPLA3, POLD4, POLR2A, PPP1CB, PPP1CC, PPP2R2D, PPT2, PRKACA, PSMD8, PTEN, PYGM, RAC3, RBKS, RDX, RFC1, RHO, RPL31, SESN3, SKP1, SLC17A8, SLC26A6, SMAD2, SMO, SOCS4, SPHK2, ST3GAL4, STAT5A, STX19, SUCLA2, SYT1, TEAD2, TLR4, UBE2I, UGDH, USP30, VAV2, VEGFB, WASF1, XRN1
Column: supp_gr.240093.118_Supplemental_Table_S5.xlsx-C-Unnamed_24
Caption: Supplemental Material

Genes (181): ABCD3, ACOX3, ACSL4, ADAR, ADCY1, ADCY10, ADCY4, ADCY6, ADCY7, ADCY8, AGXT, ALDH3B2, ALDH7A1, AMPH, ANAPC13, AOC3, ASNS, ATP1A2, ATP6V0C, ATP6V1B2, AVPR2, BCAT2, BCKDHA, BID, C8A, CACNA1C, CACNA1E, CALM2, CALM3, CALML3, CALML4, CBS, CD19, CD8A, CDC42, CFL2, CKM, CNDP1, CNOT8, CNR1, COL11A2, COX6B2, COX7C, CPEB1, CPEB3, CPSF3, CREB3, CS, CSNK1E, CTSD, CUL1, CUL4B, CXCL16, CYBB, CYP1A2, DPYD, EHHADH, EP300, EPRS1, ERCC2, FADS2, FGF13, FMO4, FUT9, FXYD2, FZD3, GAB2, GAD1, GADD45A, GADD45G, GALNT3, GALT, GCAT, GCNT2, GGT6, GK2, GLI1, GMPPB, GNA11, GNAI2, GNG4, GPLD1, GRIN1, GSTA4, HAP1, HMGCS2, HS3ST1, HSD17B12, HSD3B1, HTR1B, HTR1F, HTR2A, ID4, IFNB1, IGF2R, IL10, IL4I1, IL5, IL6, INSR, ITPR2, ITPR3, JUN, KCNJ9, KCNQ4, LAMA2, LDHB, LIG1, LPCAT4, MAOA, MAPK11, MAPK3, MAPK8, MKNK2, MTMR1, NBR1, NEDD4L, NEU3, NFATC1, NFATC2, NFKB1, NFKBIA, NGFR, NOS3, NPLOC4, NTRK2, NUP88, OGDHL, PALB2, PDPK1, PEX16, PFKFB4, PFKL, PGM1, PIGQ, PIK3CA, PIK3R2, PLA2G3, PLA2G4D, PLA2G5, PLCB4, PLD1, PLD3, PLOD2, POLA1, POLR3E, POLR3G, POMP, PPP1CB, PPP2R2D, PPP2R5C, PPP3CC, PRKAG2, PSENEN, PTPN6, PXN, RBP2, RELB, RHOA, RIPK1, RPE, RPS6KB1, RXRB, SEC63, SHMT2, SKAP1, SKP1, SLC2A2, SLC32A1, SLC4A4, SNF8, SNRNP70, ST6GAL1, STX18, TGFA, TRIP6, UBE2QL1, UGT1A5, WNT16, WNT8A, WNT9B
Column: supp_gr.240093.118_Supplemental_Table_S5.xlsx-C-Unnamed_25
Caption: Supplemental Material

Genes (167): ACACB, ACAT1, ACO1, ADCY1, ADCY8, ADIPOQ, AGL, AKT1, AKT2, AKT3, ALDH2, ALDOC, AOC3, AOX1, AP2S1, APOA4, ARG1, ARRB1, ATG5, ATP1B2, ATP2A3, ATP2B1, ATP6V0D1, ATP6V0D2, ATP6V1D, B3GALT5, B4GALT3, B4GALT7, BAD, BIRC5, BPGM, CACNB4, CACNG8, CALML4, CAMK2G, CARNS1, CD79A, CDK1, CHEK2, CHUK, CMA1, CNOT3, COL2A1, CPEB4, CSF2, CSHL1, CTSL, CUBN, CUL1, DBH, DNASE2, DTX1, DVL2, ECHS1, EPHX1, ETF1, ETS2, FAH, FGG, FZD5, GABRG2, GABRQ, GAPDH, GCDH, GCG, GCLC, GCNT3, GNAI2, GNAI3, GNG13, GPT, GRAP2, GRK3, GSTM3, HADHA, HK1, HRAS, HSP90AB1, IFNAR1, IL12A, IL3RA, IL6, IRS2, ITCH, IVD, JAG2, KCNN4, KRAS, LDHA, LEF1, MAP2K2, MAP2K4, MAPK12, MAPK13, MAPK8, MGAM, MNAT1, MYL6B, NAMPT, NCF1, NCF4, NCKAP1, NEU1, NOX1, NR1I4, NUDT7, OGDHL, PDE1A, PDE6B, PFKP, PGM2, PHKG2, PIGB, PIK3CB, PIK3R1, PIK3R2, PIK3R3, PIP5KL1, PLA2G12A, PLA2G3, PLA2G4B, PLCG1, PLPP1, PLPP3, PLRG1, PNLIP, POLE4, POLR2D, POLR2H, POLR2J, PPP1CA, PPP2R3A, PPP2R5B, PPP3CB, PRKAB1, PRKACA, PRKACB, PRKCG, PSMD7, PTPRC, PTPRM, RAD51D, RDH12, RFC3, RHEB, S100A8, SH2D1A, SHC4, SHMT2, SKP2, SLC27A4, SLC7A5, SLC8A2, SMUG1, SP1, STUB1, TAP2, TEAD3, TECR, TFRC, TNF, TNFSF13, UBE2E3, UGT1A1, UGT2A1, UPF1, VAMP2
Column: supp_gr.240093.118_Supplemental_Table_S5.xlsx-C-Unnamed_26
Caption: Supplemental Material

Genes (170): AACS, ABAT, ABCA9, ABCC4, ABCG8, ABO, ACADL, ACAT1, ACAT2, ACSL5, ACVR1, ADCY2, ADCY3, ADCYAP1, AJUBA, ALDH3B1, ALDH4A1, ALDH7A1, ALG12, ANAPC2, ANPEP, AP2A2, ASGR2, ATP1B1, ATP1B4, ATP6V0A1, BCL2L1, BMPR2, CACNG3, CALM1, CAMK2G, CASP9, CCL20, CCR3, CD8A, CDH1, CDK4, CEL, CERK, CLDN1, CLDN17, COL18A1, CPOX, CRY1, DDIT4, DGKG, DIO1, DLD, DPYS, DYNC2LI1, ECHS1, EEF2, EGFR, ETV6, EXOSC6, FABP4, FADS2, FCGR1A, FTCD, GABARAPL1, GABRG2, GALNT17, GLS2, GMPS, GNA11, GNAO1, GNAS, GNG12, GNG3, GPER1, GRIA1, GTF2F2, GTF2I, GUCY1A1, HRAS, HSPA1B, HSPB1, ICAM2, IDH3A, IFNB1, IGF1, IL4, INPP5E, IRS4, ISG15, ITPR2, KCNN2, KEAP1, LAMB2, LAMTOR4, LDHA, LRP2, LYN, MAP2K1, MAP2K2, MAP2K4, MAPK1, MAPK10, MAPK14, MAT2A, MAT2B, MCM5, MDH1, MDM4, MRPL21, NDUFB2, NEIL3, NFKBIA, NNT, NPL, P2RY4, PAK4, PAK6, PCK2, PDE6G, PDGFB, PDGFC, PDPK1, PFKM, PGD, PGK1, PHYH, PIGX, PIK3R3, PLA2G2A, PLA2G3, PLPP3, POLE2, POLR3H, PPP2R5B, PPP3CC, PRKAA2, PRKACB, PRKCB, PRL, PSMB4, PTGER3, PYCARD, PYGB, RAB11A, RAC2, RAD52, RAF1, RPA2, RPE, RYR1, SCD, SEC61B, SETD7, SGK1, SGMS2, SHANK2, SLC32A1, SNRPC, SNW1, SORD, SOS1, SPHK2, SRP68, SULT1E1, TCIRG1, TRAF2, UGT1A5, UNG, VAMP3, VSIG4, WNT2B, WNT4, WNT8A, WNT9A
Column: supp_gr.240093.118_Supplemental_Table_S5.xlsx-C-Unnamed_27
Caption: Supplemental Material

Genes (167): ABCB11, ABCC2, ABCC4, ABCG5, ABL2, ACOX1, ACSM1, ACSS1, ACTG1, ADCY1, ADGRB1, ADH7, AGXT, AKT3, ALDH7A1, ALDOA, ALG10B, ANGPT2, APEX2, ARHGEF11, ATG2A, ATP1A2, ATP1B1, ATP1B4, ATP6V0E2, B4GALT4, BRAF, CALM3, CALML3, CAMK2A, CASP3, CCND1, CD226, CD33, CDC26, CHKA, CIITA, CNDP1, CNGA1, COX4I2, CRKL, CXCL10, CYP1A1, DBT, DFFB, DGKB, DLD, DPP4, DVL2, E2F1, ECHS1, EIF4A1, ELK1, FXYD2, FZD3, GAD1, GAD2, GAL3ST1, GCNT4, GDF9, GNAQ, GNAS, GNG13, GNPDA1, GRIA2, GRK2, GTF2H4, GUCY2C, GYS2, HACD2, HEXB, HSPA1L, HSPA8, HYI, IL12B, IL17A, IL1R2, IL6, IL6R, INHBB, IRAK1, ITPR1, JAK2, KCNMB3, KRAS, LCT, LIFR, LILRA5, LRP6, MAML3, MAN1A2, MAP2K1, MAP2K2, MAS1, MDH1, MET, MRPL32, MTMR1, MYH14, NARS2, NDUFC2, NSF, NT5C1A, OAT, OXA1L, PABPN1L, PDE3B, PEX11A, PFKL, PGM1, PHGDH, PIK3CA, PIK3CB, PIK3CD, PIK3R2, PIWIL1, PLA2G3, PLA2G4A, PLA2G4E, PLA2G6, PLA2G7, PLCB1, PLCB2, PLCB3, PLCB4, PLCD1, PMAIP1, PNLIPRP2, POLD2, POLR2E, POLR2L, PPP3R2, PPT2, PRIM2, PRKAB1, PRKACB, PRKAG3, PSMD6, PTPRC, PYGM, RAP1B, RBBP8, REL, RILP, RORB, RPS6KB2, SDS, SLC17A6, SLC17A8, SRC, STK11, STK3, SUV39H2, SYMPK, TRAF3, TRPM5, UBE2F, UGT1A10, UGT1A9, UGT2A3, UROS, USP7, VAMP8, VTN, WASF3, WNT9B, YWHAB
Column: supp_gr.240093.118_Supplemental_Table_S5.xlsx-C-Unnamed_28
Caption: Supplemental Material

Genes (166): ABCC1, ACACB, ACHE, ACOX3, ACSL6, ADCY3, ADCY6, ADCY7, ADCY8, ADH1A, ADORA2B, AGT, AKT2, ALDH3A2, ALDH6A1, ALDH7A1, ALDOB, ALOX12B, AP1S3, ARAP3, ATP4A, ATP6V1G2, B3GNT6, BAX, BET1, BIRC6, BLM, CACNA1G, CACNA2D4, CALM2, CALML4, CALY, CAMK2G, CAMK4, CCND2, CD40LG, CDK4, CDKN1B, CHDH, CHRNE, CLTA, COL17A1, CPB2, CREB3, CREB3L1, CRHR1, CS, CXCL10, CXCL12, CYC1, DCK, DCTN2, DDC, DOT1L, DTX3, EGFR, EIF3A, EIF4E2, ELOVL7, EXOSC9, EZR, F2RL1, FBP1, FOS, FXN, FYN, GABRP, GALM, GANC, GDF6, GFPT2, GNB3, GNE, GOT2, GPX8, GRIN1, HADH, HNRNPC, HOGA1, HSD11B2, HSPA1L, HTR4, IDH2, KCNMB1, LAT, LDHC, LEPR, LIMK1, MAD1L1, MAPK14, MAPK3, MAPK9, MDH2, MGLL, MINPP1, MT-ND3, MTHFR, NFKB1, NR1I4, P2RY12, PARD3, PDGFRB, PECR, PEX11B, PGAM1, PGR, PIK3CD, PINK1, PIP4P2, PLA2G2A, PLCB3, POLA2, POLD1, POLD3, POLE, POLR2I, PPP2R1B, PPP2R2B, PPP3CC, PPP3R1, PPP3R2, PRCP, PRKAA2, PRKACB, PRKAG2, PRKCA, PRKCG, PSMC2, QPRT, RAG2, RAPGEF2, RAPGEF3, RBL2, RIOK2, RORC, RPS26, RXRA, SH2B2, SHC4, SHMT2, SLC46A1, SMS, SMURF2, SOCS2, SPCS1, SPTLC1, SQSTM1, SRRM1, STT3B, TAF4B, TGFBR2, THBS2, TNC, TRADD, TRPC1, TUBB6, UBE2J2, UBE2K, UGT1A1, UGT1A10, VARS1, VDAC2, VPS36, WNT1, WNT16, ZYX
Column: supp_gr.240093.118_Supplemental_Table_S5.xlsx-C-Unnamed_29
Caption: Supplemental Material

Genes (163): ABCB4, ACADVL, ACE, ACTG1, ADCY3, ADCY4, AGPAT2, AGXT2, AKT1, AKT2, ALDH2, AMT, ARAF, ATP1A2, ATP1A3, B4GALT1, BIRC2, BIRC3, BMP2, BMP6, BNIP3L, C3, CACNB1, CCND2, CD8A, CDC7, CERS5, CFLAR, CHERP, CLTC, COX6B1, COXFA4, CPLX2, CREB3L3, CSF2RB, CSHL1, CUL1, CYP1B1, DCPS, DDB2, DGKH, DPYD, DTX2, EFNA5, ENO2, FAR1, FASN, FES, FLNB, FOSL1, GABARAPL2, GABRR1, GALNT10, GFPT2, GGT5, GLS2, GLYCTK, GNAI3, GNAS, GNGT1, GRIA1, GSTO2, GUSB, HADHA, HGD, HK2, HRAS, HTR4, IFNK, IRS4, ITPR1, JUN, KHK, KRAS, LDHA, LHX5, MAP2K1, MAP2K2, MAPK13, MAPK3, MAPK8, MC2R, ME1, MYC, NFKB1, NFYB, NOX3, NPY, NPY5R, NRAS, NRF1, NT5C1B, OGDHL, PCK1, PDE5A, PECAM1, PFKFB2, PGK2, PHAX, PIP4K2A, PLA2G12A, PLA2G2D, PLA2G3, PLA2G5, PLAAT3, PLCB1, PLCE1, PLCG1, PLCG2, PLCZ1, POLD4, POLE3, POLR1A, POLR2F, POLR3K, POPDC1, PPAT, PPP2R1A, PPP2R1B, PPP3R2, PRDM6, PREP, PRKAA1, PRKACA, PRKAG3, PRKCB, PRKG1, PRPS1L1, PSMA7, RAB5C, RBM28, RELA, RFC4, RHOA, RPL9, RPN1, RYR1, SCD5, SCN3A, SDC4, SEC31B, SLC26A9, SLC27A2, SLC46A1, SMC1A, SOCS3, SPI1, STX2, TAF12, TGFB1, THBS3, TLR8, TOP3A, TRAF6, TRPC1, TRPM4, TUBB2B, TUBB4B, UGT2A2, WNT16, WNT3, WNT5A, WNT5B
Column: supp_gr.240093.118_Supplemental_Table_S5.xlsx-C-Unnamed_30
Caption: Supplemental Material

Genes (155): ABCC10, ACACA, ACAT2, ACTN1, ACYP1, ADCY2, ADCY4, ADCY5, ADCY7, ADRB1, ADRM1, ADSL, AGPS, AHCYL1, AKR1A1, AKR1B10, AKR1D1, AKT3, ALG6, ARPC3, ATG12, ATP1A2, ATP1B4, ATP6V1B2, ATR, BMAL1, CACNB3, CALM3, CAMK2D, CAMK2G, CCNA1, CD3G, CD46, COL5A1, COL6A3, COX15, COX4I2, CREB1, CREB3L4, CSNK1D, CXCL5, DLD, DLST, DVL1, DYNLL1, EDNRA, ELAVL1, ENO1, ERBB4, ERCC5, FGFR3, FXYD2, GABARAPL2, GABRD, GFUS, GLA, GLDC, GLUL, GMDS, GNA13, GNAI2, GNAI3, GNG7, GPR161, GRB2, GRIK1, HDDC3, HPD, HRAS, HSP90AA1, ICOS, IKBKG, IL6R, ITGAL, ITPR2, ITPR3, IVD, KCNJ1, KCNN3, KLRK1, KMT2C, MAG, MAP3K7, MAPK1, MAPK12, MAPK14, MAPK8, MAPK9, MARVELD3, MCAT, MFNG, MITF, MMUT, MRPL16, MTMR4, MTOR, NFKB1, NOTCH2, NR4A1, NT5C3A, ODC1, P2RY1, P4HA1, PABPC1L, PARD3, PARP2, PDGFRA, PDPK1, PEX2, PIK3CB, PIK3R1, PIK3R3, PLA2G12B, PLA2G2E, PLA2G4A, PLD2, POLR2C, POMC, PPP4R3B, PRIM1, PRKCA, PRPS1, RAMP2, RASGRP2, RBX1, RIPK1, RPS6KA6, RPS6KB1, SCP2, SEC61G, SGPP1, SHC4, SMAD2, SMAD3, SMAD7, SOS1, STAR, SUMF1, SYCP3, TAP2, TBP, TEAD2, THBS4, TNFSF13, TOMM7, TRAF3, TSC2, UBE4B, UGP2, UGT1A1, ULK2, UPP1, VTI1B, WNT2B, XIAP
Column: supp_gr.240093.118_Supplemental_Table_S5.xlsx-C-Unnamed_31
Caption: Supplemental Material

Genes (163): AANAT, ABCC9, ACAT1, ADCY1, ADCY6, ADRB1, AGPS, AHCYL2, AKT1, ALAS1, ALDH3A1, ALDH3A2, ASIC1, ASS1, ATF2, ATG12, ATP1B2, ATP1B4, ATP2B1, AXIN1, BDKRB2, BIRC2, BMP4, BRAF, BRCA1, CALM1, CALM3, CAMK4, CD80, CDH1, CHUK, CNOT9, COL1A1, CORO1A, COX6B1, COX8C, CPT1C, CSNK2B, CTSS, CXCL1, DCTPP1, DGKG, DNTT, DYNC1LI1, ECHDC1, ENO2, ENPEP, ENPP1, FADD, FBP2, FCER1A, FGF2, G6PC1, GABARAP, GABARAPL2, GABRP, GALM, GANC, GBA2, GCDH, GNAI2, GPAT4, GRIN1, GSTA2, GSTM5, GTF2A1, GTF2H5, HSP90AA1, HTR2B, HUWE1, IFNGR2, IHH, IL17D, ITGA4, ITGB1, ITPR1, ITPR2, KCNJ4, KCNMB3, LIPE, LPCAT2, MAP2K2, MAPK10, MAPK12, MAPK13, MAPK3, MAPK8, MCM7, MDH1, MDH2, MGAT4C, MGST1, MMP3, MPHOSPH10, MRPS15, MTMR3, MYL2, MYLK3, NGFR, NOTCH2, NRAS, NUP205, PHF5A, PIK3CB, PIK3R1, PLA2G10, PLA2G12B, PLA2G2C, PLA2G6, PLCD1, PLCZ1, PLXNA4, POLE4, POLR1D, POLR2D, POLR2F, PPARA, PPP3R2, PRKACA, PRKACB, PRKAG3, PRKAR2B, PRKCB, PRPS1L1, PSMD3, PSME2, PTGFR, PTGS1, PTGS2, RAB11A, RAP1A, RASAL3, RDH11, RPA2, RPS6KA1, RPS6KB2, RRAS2, RRM2B, S1PR4, SEC61A2, SFN, SKP1, SLC22A8, SLC8A1, SLC8A3, SLC9A3, SMS, SOS2, SRC, STAT5A, STX1A, TNFRSF13B, TYK2, UAP1, UCK1, UGDH, UGT2A1, UROC1, VAMP2, WAS, WNT10A, WNT10B, WNT5A
Column: supp_gr.240093.118_Supplemental_Table_S5.xlsx-C-Unnamed_32
Caption: Supplemental Material

Genes (162): AACS, ABCA1, ACO1, ACSL5, ACSS1, ACTG1, ACYP2, ADCY9, AKT2, AKT3, ALDH1B1, ALDOA, ANAPC13, ANAPC2, AP2A2, AP3B1, AQP1, ARPC5, ATP1A2, ATP1A3, ATP1B3, ATP1B4, ATP2B2, ATP5PB, BAD, BAMBI, BHLHE40, CACNA1F, CARS2, CD3D, CD40, CD82, CDKN1A, CELA3B, CFB, CHRM1, CHRM3, CHUK, CLDN7, COL6A1, COL6A5, COLEC11, CROT, CXCL1, CXCL2, CXCL5, CYP11A1, CYP1A2, CYTH4, DEPTOR, DPM2, ENTPD2, EP300, ESR2, FADD, FASLG, FEN1, FOS, FRS2, G6PC1, GABRR3, GLYCTK, GNA12, GNAQ, GNAS, GOT2, GPX8, GRIN2C, GRM7, GSTK1, GSTM1, GTF2H3, GTF2H5, GUCY1B1, GYS1, GYS2, HACD2, HBEGF, HK2, HK3, ICAM1, IFNA5, IFNA7, IL2RG, IL3, IL4, IL4I1, INHBE, IP6K1, ITPR1, JUN, KMT2A, MAP3K7, MAPK1, MAPK10, MCU, MOGAT2, MPHOSPH6, MTOR, NAT2, NFATC1, NMRK2, NPC1L1, OPRM1, ORC2, PABPC1, PDHA2, PFKFB4, PFKL, PGK1, PGM1, PHGDH, PIDD1, PIK3CA, PIK3CB, PIK3CD, PIK3CG, PIK3R1, PIK3R5, PLA2G15, PLA2G2C, PLA2G2E, PLCB1, PLCB4, PLXNA2, POLR1C, PPOX, PPP2R2D, PPP2R5C, PRKACB, PRPS1L1, PSMD4, PTCH2, RAC2, RAMP1, RFC5, RORA, RPL26, RPP40, RPS6KA5, SGK1, SKP1, SLC16A10, SLC18A3, SLC2A1, SMPD2, SRM, STX3, TAX1BP1, TCERG1, THOP1, TJP1, TKT, TMEM86B, TPM3, TRAF4, TRPV2, TUBA8, TUSC3, WNT10A, WNT9B, XRCC2
Column: supp_gr.240093.118_Supplemental_Table_S5.xlsx-C-Unnamed_33
Caption: Supplemental Material

Genes (151): ABCB10, ACAT1, ACAT2, ACLY, ADCY1, ADCY6, ADCY8, ADCY9, ADH5, ADRA1B, ADRB2, AGMAT, AGPAT1, AGTR1, AGTR2, AIM2, AKT1, ALDH3B1, ALDOA, ATOX1, ATP6V0D2, ATP6V1C2, BCAT1, BIN1, BRAF, CACNA2D4, CAMK1D, CAMK1G, CASR, CBLC, CCR10, CDC26, CDK7, CDKN1A, CERS4, CGA, CHPT1, CHRM3, CLCF1, COL4A2, CPSF2, CRAT, CREB1, CREB3L3, CSF1, CSF2, DERA, DHODH, DVL1, EDC4, EI24, EPHB1, ERBB2, F2R, FCSK, FOXO3, FYN, FZD4, G6PC2, GABRA5, GALNT1, GALT, GBF1, GFPT1, GIPR, GNB2, GRIA1, GRM1, GRM4, GSK3B, GSTA4, HADHA, HK1, HSPA2, IGF1, IKBKG, IL20RA, IL2RG, INHBA, INPP4A, INSR, ITPR2, ITPR3, KLRC1, KRAS, LDHD, LY96, MAP3K8, MAPK1, MAPK10, MAPK8, MFN2, MGAM, MINPP1, NDUFA6, NEGR1, NFKBIE, NRAS, NT5C2, OGG1, ORAI1, PDGFA, PDGFRB, PHOSPHO1, PHYKPL, PIK3CD, PLA2G1B, PLA2G2A, PLA2G4E, PLCB2, PLCG2, POLD2, POLD4, PPP2R1A, PPP2R5A, PPP3CA, PPP3CB, PRKACA, PRKACB, PRKCB, PRKCG, PRKCQ, PRKCSH, PSMD14, PTK2, RAF1, RANGAP1, REXO2, RPS21, RPS6KB2, RXRB, SCRIB, SCTR, SDC4, SDSL, SLC3A2, SMPD2, SMURF1, SOCS4, SSH2, STT3A, STX16, TAF6, TCF7L2, TNF, TRIM25, TRPV6, UCKL1, UGT2A1, WNT9A, YWHAH
Column: supp_gr.240093.118_Supplemental_Table_S5.xlsx-C-Unnamed_34
Caption: Supplemental Material

Genes (159): ABCG2, ACACA, ACADL, ACAT2, ACO1, ACTB, ADCY4, ADCY5, ADH4, ADORA2A, ADSS2, AGPAT2, AGTR1, AJUBA, AKT2, AKT3, ALDH9A1, APC, AQP9, ASIC2, ATG14, ATP1A4, ATP1B1, ATP1B3, ATP2A1, ATP6V0C, BCL2, BCL2L1, BDKRB1, CACNA1C, CACNA1D, CACNA1S, CALML3, CAMK2D, CASP8, CCL24, CLDN16, CLDN20, COLGALT1, COX8C, CPA2, CTNNB1, CUL3, CX3CL1, CXCL11, CYP1B1, CYP26A1, CYP2E1, DCTN4, DGKQ, DNAJC3, DOCK2, E2F3, ERCC8, FFAR2, FGA, FHIT, FZD7, GABRR2, GADD45B, GAPDHS, GHRHR, GLA, GMPPA, GNAI1, GNAS, GNG11, GNG7, GOT1, GRB2, GRIA2, GRIA3, GTF2H2, GTF2H3, HADH, HCCS, HKDC1, HPSE, IFNAR2, IMPA2, IRS1, IRS4, ITGA3, KCNJ12, LCK, LPAR4, MAD1L1, MAOA, MAP3K3, MAPK1, MAPK12, MAPK14, MAPK9, MED13L, MGAT2, MGST1, NEIL2, NFATC3, NLRC4, NR4A1, NUP54, ORAI1, PAK1, PAPOLG, PARS2, PDGFB, PIK3R2, PIP5K1A, PLA2G12A, PLA2G4B, PLA2G4E, PLB1, PLCB2, PMM1, PNP, POLD4, POLE, PPP1CC, PPP2R1A, PPP3CB, PPP3CC, PPP3R1, PRDX1, PRKAB2, PRKACB, PRKCA, PRKCB, PRXL2B, PSME2, PXN, PYCR3, RBX1, RELA, RFNG, RXRA, SDC1, SEMA3E, SHC4, SHMT2, SIAH1, SLU7, SPHK2, SRM, STAT3, STING1, STRADA, SYK, TBK1, TCF7L2, TGIF2, TK2, TKFC, TUBB6, UGT1A1, UNC13C, USE1, UTP14C, WIF1, XRN2
Column: supp_gr.240093.118_Supplemental_Table_S5.xlsx-C-Unnamed_35
Caption: Supplemental Material

Genes (146): AADAT, ABCA5, ACE2, ACSBG2, ACSS1, ACTG1, ADCY5, ADCY6, ADCY8, ADH7, ADI1, ADRA1D, AGXT, AKT1, AKT3, ALDH2, ALDH3B1, APH1A, ATF4, ATP1A1, ATP1B1, ATP2B4, ATP6V1C1, BCL2L13, BTK, CALM1, CALM2, CCN2, CCND2, CCNE2, CD37, CDS1, CETN2, CHRNB4, CLDN9, COL4A1, CPLX4, CREB3L3, CTSW, CUL4A, CYP7A1, DYNC1H1, ECHS1, ENDOG, FAR2, FBXW11, FCER1G, FGF13, FOS, FZD7, GABRB1, GFPT1, GNA11, GNAI1, GNAI3, GNMT, GRIA1, GRIN2B, GSTK1, GSTM5, HIF1A, HK2, HRAS, HSP90B1, HSPA1A, HSPA1B, IDH2, IFNA5, IFNK, IL6, INPP5J, IRF3, ITPR2, ITPR3, KCNMB3, KMT5C, LAMA3, LDHA, LIMK2, LIPF, MAP3K14, MAP3K7, MAPK10, MAPK12, MAPK14, MAPK3, MAPK8, MARCKSL1, ME1, MGAT3, MGST3, MTM1, NCBP2, NCEH1, NMD3, NOG, NXT1, OSM, P2RY2, PABPC5, PCNA, PIK3R1, PLA2G12B, PLA2G2D, PLA2G2F, PLA2G4F, PLCB1, PLIN1, POLD2, POLR1C, POLR2F, PPP1CB, PPP3R1, PRKAA1, PRKAA2, PRKACB, PRKCB, PTEN, PYCR1, RAC3, RAD54B, RAF1, RFX5, SERPINA7, SLC9A6, SMAD3, SNRPD2, SOS1, SOS2, SPP1, SPTLC3, STX18, TAF5, TJP1, TNFAIP3, TNFRSF1A, TP53, TRPM6, TYK2, TYR, UGT1A10, UGT1A5, VARS2, VAV3, WNT2B, WNT6
Column: supp_gr.240093.118_Supplemental_Table_S5.xlsx-C-Unnamed_36
Caption: Supplemental Material

Genes (142): ABCC8, ABL2, ACOX3, ACSBG1, ADCY4, ADCY8, ADCY9, ADH1A, ADIPOR2, ADRA1B, AGPAT2, AGPAT3, AKT3, ALDH1B1, ALDH4A1, ALDH7A1, AP2A1, ATF2, ATF4, ATP1A2, ATP1B3, ATP5PF, AVPR1A, BABAM1, BTK, CACNA1C, CACNA1D, CD38, CDK7, CERS6, COX4I1, CPA1, CPT1A, CPT1B, CSNK1G1, CYBRD1, CYP11B1, DCK, DHRS3, DTX3L, DUSP9, EDN1, EHMT1, EIF2B5, ENO2, ERCC1, FABP6, FLT1, FUNDC1, FZD2, GADD45B, GCK, GDF5, GNG2, GNGT2, GRIA2, GRIA4, GRIN3B, GSTO2, GUCY1A2, HTR2C, IDH1, IFNE, IKBKG, IL9R, IMPA1, ITGB7, ITPR1, LDHB, LIPA, MAOA, MAPK11, MAPK13, MAPK8, MAPK9, MDH2, MMP14, MSN, NFATC4, NHP2, NLGN2, NRG2, PAK3, PAPOLB, PER2, PGP, PIK3CD, PIK3R3, PIP4K2C, PIP5K1C, PIPOX, PLA2G2C, PLA2G4A, PLA2G4F, PLB1, PLCB3, PLCB4, PNLIPRP1, POLB, POLR3E, PPP1CC, PPP1R12A, PPP1R12B, PPP2R5B, PPP2R5C, PPP3CA, PRKACA, PRKAG1, PRKCA, PRKCB, PRKCG, PRKG1, PRPF31, PSMB3, PSPH, PYGL, RAB11A, RAG1, RELA, RGS2, RIPK3, RPA2, RPN2, RPS6KA2, RRM2, SESN2, SIKE1, SLC1A1, SMAD2, SPTLC1, STAT1, SV2B, TAP1, TAS1R3, TGFB1, TGFB2, TGFBR2, TP53, TRPC6, TSC1, UBE2R2, WNT11
Column: supp_gr.240093.118_Supplemental_Table_S5.xlsx-C-Unnamed_37
Caption: Supplemental Material

Genes (147): ABCA4, ACMSD, ACSL4, ACSL6, ACTB, ADCY1, ADCY4, ADH5, ADORA2A, AKT2, APOA2, ARHGDIG, ASL, ATF6B, ATP1B4, BTK, BTRC, C4B, CACNA1F, CACNB1, CAMK2A, CAMK2B, CASP1, CAT, CCL20, CCNG1, CERS5, CHRNA10, COL4A3, COL7A1, COX10, CREB5, CSNK2A2, CST3, CTBP1, CTNND1, CYP2R1, CYP7A1, DAPK1, DDB1, DEGS1, DGAT2, DGKD, DGKH, DHX38, DYNC1LI2, ECHS1, F11R, FABP1, FGF6, FOXO3, GABRA4, GABRR3, GAPDH, GLS, GNA11, GNAI2, GNAI3, GNAQ, GNB1, GNB2, GOT2, GRIK5, GRIN2A, GRM8, GSTA1, GSTA3, GTF2H2, HIF1A, HSD3B2, ID2, IL1R1, IL7R, INSRR, ITGA4, ITPK1, ITPR2, JAK3, KCNJ5, KDR, LDHA, LLGL2, LPAR3, MAP3K8, MAPK1, MAPK13, MCM6, MPV17L, MYL12A, NBL1, NBN, NFATC2, NFKB1, NFKBIE, NPR1, PAK1, PARD3, PDCD6IP, PDK1, PIK3R2, PIN1, PIPOX, PLA2G1B, PLA2G4F, PLAU, PLCB2, PLCB3, PLCG2, POLR2D, PPARGC1A, PPP1CB, PPP2R1B, PPP3CA, PPT1, PRICKLE1, PRKACA, PSAT1, PSMF1, RFXAP, RPL18, RPS6KA2, RPS6KA4, RRP7A, RXRB, S1PR1, SCNN1B, SEC23A, SEMA3F, SHC1, SIRT1, SLC30A1, SRM, SUCLG1, TAS1R2, TCF7, TEK, THOC6, TNFSF13B, TOB2, TUBAL3, UGDH, UNC13A, UPF3B, UQCR11, VAV1, VDAC2, XPC
Column: supp_gr.240093.118_Supplemental_Table_S5.xlsx-C-Unnamed_38
Caption: Supplemental Material

Genes (145): ABCC5, ABL1, ABLIM2, ACAD8, ACSL6, ACSS2, ADCY3, ADCY6, ADCY7, ADCY8, ADH1A, AKT2, ALDH3B2, ARPC5L, ASAH2, ATG9B, ATP1A4, ATP1B2, ATP5F1C, ATP6V1F, BAMBI, BBOX1, BPGM, BRIP1, CACNA1S, CACNB2, CD34, CERS6, CHMP6, CLCN2, CREB3L4, DDO, DGAT1, DGKI, DIAPH1, EDN1, EIF4E2, EP300, ERCC6, ERN1, EXOSC5, F7, FABP4, FAH, FGF17, FZD10, FZD7, GAL3ST1, GATM, GCLC, GLB1, GNA12, GNAS, GNG12, GNPNAT1, GOT1, GP9, GRIA3, GRID2, GUCY1A1, GUCY2F, HACD4, HEPH, HSD17B2, IFNA1, IL4, INPP4B, IRS1, IRS4, ITGA3, ITGB6, JAK1, LDHB, MAP2K1, MAPK12, MAPK3, ME2, MEF2C, MGAT5, MME, MT-CYB, NCOR2, NFATC3, NFYC, NME4, PDE1C, PIK3CA, PIK3CD, PLA2G12B, PLA2G4F, PLCB2, PLCH2, PLD2, PNLIP, PPP2R2C, PRKACA, PRKACB, PRKCA, PRKCD, PRLR, PRMT1, PSMA1, RAB3A, RAC1, RAC3, RAET1E, RAPGEF1, RASSF5, RBL2, RCAN2, RCHY1, RELA, ROCK1, RPS6KA6, RPSA, SCN9A, SEC62, SLC17A6, SLC38A2, SLC5A1, SLC8A3, SMC3, SMG7, SNRPB, SOCS3, STING1, SUFU, TAF3, TAP2, TARS3, TGS1, TLR4, TNF, TNFRSF13B, TPH2, TPI1, TRAF1, TREX1, TRIM37, TRPM8, TUBA4A, UMPS, VAV1, VDAC1, WNT7A
Column: supp_gr.240093.118_Supplemental_Table_S5.xlsx-C-Unnamed_39
Caption: Supplemental Material

Genes (149): ACOX3, ACTN4, ADCY4, ADCY7, ADH5, AFG2A, AFMID, AGPAT3, AKT1, ALDH1B1, ALOX5, AOC3, AP2B1, ARAF, AREG, ARHGDIB, ASAH2, ATP1A1, ATP1B2, BAX, BDKRB2, BECN1, BID, CACNA1C, CACNA2D3, CANX, CCKBR, CCL25, CD19, CD4, CDC27, CDH2, CDKN1B, CDKN2A, CFTR, CHUK, COL4A5, COX7A1, CREB3L1, CREB3L4, CREBBP, CSNK1A1, CTH, CTNNB1, CUL1, CYP26C1, DDB1, DDX3X, DGAT2, DNM1L, EEF1A2, ENO1, ESR1, FARS2, FBP1, FBXO4, FZD1, FZD6, GABRG3, GBA1, GCLC, GK, GLO1, GNAS, GNB3, GNGT1, GRHPR, GRM1, GSTM3, GTF2IRD1, GUCY1B1, HEPH, HK1, HSPA5, HTR1D, HTR2C, IGSF5, IKBKG, IL12B, IL15, IL25, IL4, IL6, ITPR3, JAK2, KAT2A, KDR, LIPE, MAP2K1, MAP2K2, MAPK3, MECR, NFATC2, NOS2, NOS3, NRAS, NSD3, P2RX4, PDE1B, PGAM1, PGAM2, PIK3CA, PIK3CB, PIK3CD, PIK3R1, PIKFYVE, PIP4K2A, PIP5K1B, PLA2G1B, PLA2G2C, PLA2G4A, PLA2G4F, PLA2G6, PLCB1, PLCB3, POLE2, PPARG, PPP2R2A, PPP3CB, PRKCB, PRPF38A, PSMA4, RAF1, RALA, RAP1A, RASA1, RPE, RPL39, RPS6KA3, SKIL, SLC38A3, SLIT3, SRC, ST6GAL2, TICAM1, TLR7, TNN, TNNI3, TNNT2, TRAF3, TSC2, UCK2, UMPS, VAV3, VWF, WDR33, WWTR1, XRCC3, YWHAB
Column: supp_gr.240093.118_Supplemental_Table_S5.xlsx-C-Unnamed_40
Caption: Supplemental Material

Genes (140): ABCD2, ACTN1, ADCY2, ADH7, ADIPOR1, ADRB2, AGPAT4, AKT1, AKT2, ALDH3A2, ALDOC, ANGPT4, ARPC2, ATP1B3, ATP5F1B, AWAT2, BCL2L1, CACNA1B, CACNA1F, CACNA2D3, CALM1, CALM2, CALM3, CAMK2D, CCL2, CCNA1, CD28, CD86, CLDN15, COX7C, CREB1, CREB3L2, CREB5, CRKL, CRYAB, DNM3, DNMT3B, DOLPP1, DVL3, ELOVL5, ERCC8, EXOSC2, FBP1, FGF12, FGFR2, FOS, FPGT, GABRA2, GATB, GJA1, GNAI2, GNAS, GNG10, HKDC1, HMOX1, HSD11B1, IFNG, IGF1R, IL1B, IL2RB, IL4I1, IRAK4, ITCH, ITGA5, ITGB5, ITPR1, ITPR2, JAK3, JUN, KCNE2, KLRC2, LAPTM4B, LGMN, LIPF, LRRC4C, MAP2K3, MAPK1, MAPK11, MAPK13, MAPK8, MBL2, NCOR1, NOD2, NOTCH4, NPRL2, NSD1, OCLN, OLR1, OPLAH, OXCT1, PAK4, PDGFRA, PGAM5, PIK3R1, PIK3R3, PIK3R6, PIP4K2B, PLA2G2F, PLA2G4B, PLA2G4F, PLCB1, PLCB2, PLCB4, PLD1, POLR1B, POLR2E, PPP2CA, PRKAA1, PRKACA, PRKCZ, PSAT1, RAC2, RAD50, RAMP3, RASA2, RB1CC1, RPL24, RPS6KB2, SETDB1, SHMT1, SMPD4, SMURF1, SOD2, SRC, SYVN1, TBPL1, TGFB1, TH, THBS1, TNF, TRADD, TSHB, TTK, UGT1A1, UPF3A, UPP2, UTP6, VDAC1, WNT7A, ZMAT2
Column: supp_gr.240093.118_Supplemental_Table_S5.xlsx-C-Unnamed_41
Caption: Supplemental Material

Genes (143): ABCC2, ABHD5, ACAA2, ACAP1, ADCY2, ADCY5, ADCY6, AGPAT5, ALDH6A1, ALG1, ANAPC2, ATF6B, ATM, ATP2B3, ATP6V1G2, BHMT, BID, CACNA1A, CACNA1D, CAMK2D, CASP9, CAT, CD63, CDKN1A, CLPS, COX15, CPS1, CR2, CREB3L3, CSNK2B, CTNNB1, CTTN, CYP4X1, CYTH3, DRD5, DUSP1, E2F1, EARS2, EFNA1, ENPP2, EXOSC4, FGF11, FOXO1, FRAT2, G6PC2, GABRA6, GABRR1, GAMT, GCK, GNAI3, GPX7, GRIN1, GRK3, GSPT1, GSTM4, GSTT1, HACD3, HDAC1, HES5, HHIP, HSPA2, HTR2C, IBSP, ICAM2, IFNA14, IFNA5, IFNG, IGFBP3, IL10, IL1B, IL2RG, IL7, INPP5K, INSR, ITGB4, JUN, KCNJ14, KCNK2, KRAS, LARS2, MAD2L2, MAP2K1, MAPK11, MAPK14, MAPK9, MAT1A, MC1R, MEF2D, MGST2, MTOR, MYH6, NAPA, NECTIN1, NEU2, NFATC3, NTSR1, PIK3CA, PIK3CB, PLA2G1B, PLCB2, PLCB4, PLCG1, PLCG2, POLD1, POLR1C, POLR1E, POLR2J, PPP2R5A, PPP3CA, PPP3R2, PRKACA, PRKACB, PRKAG1, PRKAG3, PRKCD, PRKCG, PRKG2, PSMA2, PTGS2, RAC2, RAE1, RDH8, RENBP, RPS13, RPS6KA1, RXRG, SETDB1, SLC34A2, SLC38A1, SOD2, SOS2, SPTLC1, SPTLC3, SRSF3, STAT5A, TAB3, TAF1, TBC1D17, TGIF1, TNFRSF11A, TNFRSF1B, WASF3, WNT11
Column: supp_gr.240093.118_Supplemental_Table_S5.xlsx-C-Unnamed_42
Caption: Supplemental Material

Genes (140): ABCC4, ACACA, ACSL1, ADCY3, ADCY4, ADCY5, ADCY6, ADRA1B, ADRB1, AGPAT4, AGPAT5, AKR1A1, AKT1, AKT2, AKT3, ASH1L, ATM, ATP5F1D, ATP6V1G2, BCL2, BRAF, CACNA1D, CALM3, CAMK2B, CAMKK2, CAV2, CBR3, CD164, CD40, CD99, CDC42, CDKN2C, CLP1, COL4A3, COL6A2, CREBBP, DBT, DCTD, DRD1, EFNA1, ESAM, FAS, FGF18, FHL1, FZD9, GABRD, GNAI3, GNAT3, GRIK5, GUCY1A1, HADHB, HK3, HKDC1, HSD17B7, IDO2, IFNAR1, IFNG, IGF1, IL11, IMPDH2, IRF7, ISL1, KCNQ1, KCNU1, LAMP1, LLGL1, LPCAT4, MAN2A2, MAOB, MAPK1, MAPK10, MAPK11, MAPK12, MAPK3, MAPK9, MRPL2, NCOA2, NFATC2, NFATC3, NFKBIA, NKD1, NOTCH2, NRAS, NRG1, PEX11G, PGD, PIK3CA, PIK3CB, PIK3R1, PIP5K1C, PLA2G2A, PLA2G2F, PLA2G4B, PLAUR, PLCD4, PLCG1, PLN, PNLIPRP2, POLR3G, PPARD, PPP2CA, PPP2R2B, PRKACA, PRKCG, PRKG2, PRUNE1, PSMD12, RAD23A, RAD51C, RASAL2, RBL1, RPS6KA1, RRAS2, RYR3, SEC13, SEMA3A, SH2B2, SHC4, SIRT1, SKP2, SLC10A2, SLC39A4, SLC9A1, SLC9A4, STAT1, SUCLG2, SUMO3, TAF2, TANK, TAT, TFE3, TGFBR1, TNFSF14, TPM2, TRAF6, U2AF2, UGT1A1, UROS, VPS37D, YWHAE
Column: supp_gr.240093.118_Supplemental_Table_S5.xlsx-C-Unnamed_43
Caption: Supplemental Material

Paper: PMC6442391 (part 2 of 6)
